Gene lists read by software from the paper's tables and supplementary files (Rummagene). Names were converted to human gene symbols, whatever the organism studied; row order is not kept.

Genes (366): PCDHB7 ZNF257 MAGEC2 ZNF347 HK2 ARC IGFBP4 CPLX2 HOXC12 SLC2A10 ZNF737 GPRIN3 MAMDC2 PARP10 CHPF RBP7 GLI1 SHISA2 BEX1 SV2A MAL2 RASSF8 FAM43A SLC12A8 MEGF9 TENM2 ACKR3 DDR2 SULT2B1 PLA2G7 TOX FAM90A1 CTHRC1 GPR20 ENG PCDH7 FRMD6 SCD NDC80 LRCH2 SREBF1 FOXC2 CDH1 MXRA8 ABI3BP GDF15 CPXM1 FBLL1 BCL3 TNNC1 NFIX PRRX1 ARMCX4 SPOCK1 TRPS1 PGD DNAJC15 EDIL3 CD248 SLFN12 UGT3A2 COL5A1 DPF3 TMPRSS3 LSAMP DUSP5 ID4 FLRT3 SHISAL1 MYBL1 COL15A1 EGFLAM ANPEP RASGEF1A CEMIP2 LRRK2 FZD8 PRSS35 KIT FAP DCHS1 TMEM200A FGB NUP210 LIMD1 SEMA5A COL12A1 CMKLR2 SLC1A3 AJAP1 ELF3 ADAM12 WNT3A PLEKHG2 SHISA3 SPATC1L PTH2R DLL4 PCOLCE KRT4 CYP1B1 COL5A3 CLDN11 SYT12 ARHGAP29 QPRT EFCAB12 LZTS1 TNFRSF9 MYO7B SORBS2 IL7R CAMK4 FBXL7 FBLN2 PCDHB4 PEG3 ADGRF1 FLI1 ZNF93 XAF1 PCDH9 MCAM LY6K NMNAT2 GAS1 SNAI2 CYP24A1 ZNF700 VIT NR4A1 SH2B3 ACHE SHROOM2 WNT5B COL23A1 FOSL1 ELAVL2 RORB WNT5A CNNM1 INSL4 ZNF100 NUPR1 C3 CIMAP3 PCDHB3 CACNG7 ADAMTS2 RIPK4 TUBB2A EPHA4 MMD CDKN2A CNTNAP3B SHE RAB37 COLEC12 TXNIP IL6 DLL1 ABCC3 EFNB2 TRIB2 RCAN2 MAN1A1 ITGB5 MMP16 FGL1 ELFN1 ELMO1 CELSR2 AFP CYP2S1 ADAMTS3 MTUS1 TRIM58 ZIM2 CRABP1 ZNF471 NCMAP VGF PCLO KCNE4 LIMA1 TMT1A ZNF793 GIPC3 CPA4 GLI3 RAB26 PADI2 ZNF804A CXCL12 IFI44 CYSTM1 SSTR2 FLNC AGR2 ARMCX1 LYPD6 PCSK9 DLX1 TCIM LAPTM5 MMP2 MATK ZNF69 CXCL5 COL6A1 FGA ZNF320 TDRD12 CDK15 CSDC2 PLAC8 RAMP1 JUN THSD7A SOX2 NID1 COL3A1 PAG1 ZIC1 SAMD9L DLX2 CDH6 HLA-C GNAO1 CA11 LGI2 HLA-B NR0B1 PITPNC1 GBP1 ITGA4 ASB4 JUP B3GALNT1 ZNF91 FKBP10 MAGEA3 CATSPERT COL6A2 FAM133A GYPC PCDH18 SALL3 LAMC2 ZNF492 OLFML2B ATP2B2 ZNF506 ALDH3A2 CD34 GBP4 ETS1 SDC2 ZNF440 SLCO2A1 AARD PRMT6 LUM SLC12A2 CTNNAL1 MME IFITM3 MYL9 COL1A1 CAVIN3 MXRA5 MID1IP1 PTX3 CRISPLD2 SDC4 PEA15 PALM3 TMTC1 COX7B2 ZNF667 PCDHB14 HEY2 HEATR5A HS3ST6 DMD ZNF429 NPTX2 DPEP1 RAB20 THNSL2 APOC1 COL9A2 CYP27A1 BGN SUSD2 CACNG6 TMEM63C COL21A1 SNCA ELAVL3 ADRB2 CSF1R ARSL ENPP2 COL6A3 BNC1 NAP1L3 IL13RA2 KIF5C CNTNAP3 GLIS1 NLGN4X PON3 CRLF1 PTGS2 PDK4 COL8A2 BCAS1 PDGFRB PAPPA PPFIBP2 ATCAY C5orf58 ZNF681 MFAP2 CRISPLD1 MAFB SERTAD2 IL11 NR2E1 BHLHE41 DACT1 KIF26B JAM2 CDKN2B GPCPD1 OXCT1 PLA2G4A EMP1 VTN ZNF253 TSKU PRR16 HLA-DMB STEAP1 TMEM255A CNTN1 CA12 SPARC CYB5B ZNF486 EMILIN2 ZNF844 LRP5 ANOS1 PXDN BLVRB NDN TIAM1 HEY1 TIMP3 SECTM1 L1CAM LITAF PDLIM3 G0S2
Column: srep45255-s2.xls-TABLE_S1-GENE
Caption: Supplementary Dataset

Genes (478): FEV GPR19 NXPH3 ACSBG2 HPSE2 KCTD20 KPLCE TAC3 CABP5 GSK3A MYO15A PRPH2 SRY SPP2 TNK2 CHRM2 TACR2 GUCA2A PRG3 CYP1A2 CYP3A4 CRNN INSL4 KCNC3 CCR4 CDH8 GSTA3 AQP2 ADAM30 PLA2G6 SCN10A DDN STAC TRPM6 GDPD2 KRT9 FAM90A1 MAP3K9 SLC5A7 CST5 SCN2A COL11A2 IL1RAPL2 TUB OCRL C10orf95 MYL3 LGALS14 CPB2 ANGPT4 CASR MYF6 TP53BP2 CACNB1 ALOXE3 MC5R IL12RB1 CPA2 P2RX2 GABRD VPS37B LENEP TBX6 KCNS1 SLN CYP4F2 GK2 CXCR1 WT1 AP5M1 CACNG1 CSN2 CETN1 CDK6 TAS2R1 ALPP CNR2 NPAP1 CAMK2A CTNNA3 PRPH BPIFA1 DMBT1 PAPPA2 OVGP1 KLF15 MPL STX4 ELK3 LECT2 DLEC1 GRIN2A SPINT3 HAND1 KCNA2 PHOX2B FTCD KCNB2 NR2E1 L1CAM DAB1 FURIN HPCAL4 HIF3A HTR4 MYBPC3 EFNB3 UCP1 NCR1 TMPRSS15 C22orf31 KRT75 B4GALNT1 ANXA13 B3GNT4 SLC24A2 CYP2C9 PDE7B BTNL8 SLC22A2 GML TMEM267 ZIC3 TAAR2 CYP4A22 PRDM14 BHMT CYP17A1 UPB1 HTR3A FOXRED2 GDF5 CFAP74 REN ACRV1 DNAH3 FAM163A TTR HTR1B CTSE ENTPD3 RNASE3 SERPINA4 INKA2 TM4SF4 ASIC1 GJD2 ZNF90 TSNAXIP1 C1orf105 CYP2C19 ST8SIA2 RARG OPRK1 LUZP4 NAA11 GABRR2 PRDM11 CHRM4 MMP8 ASIP XDH SPPL2B MYOZ1 LGI2 TFDP3 NEUROD2 DRC4 PGC NELL1 E2F4 H2AP NCAN APBB1 RAB3IL1 TEX13B OR2C1 EDA2R CCDC9 NRL CLDN17 ITIH2 PRAMEF12 MC4R PROZ PNLIPRP1 ENTPD5 REEP2 HTR3B CCDC170 DPP6 KHDRBS2 AOC2 KCNMB2 AVPR1B PMFBP1 SAG TACR3 OLFM1 ARR3 LCT NKX3-1 NR6A1 SLC6A5 GPR173 LPO DRD2 OR1A1 KRT38 HTR1F GPR15 TSHB NIPAL2 CRB1 BMP15 HSD17B3 OR7C2 LLGL1 C6orf15 ADAM11 KYAT1 GJB4 ASCL3 AMBN MCC BTNL2 SEMA6A NEUROD4 OVOL3 BTNL3 ADCY2 SLC5A5 KCNV2 KRT34 MOGAT2 OR2H1 KCNQ3 SLC12A5 MCHR1 CDON PSG9 SMCP GRIK3 SPRR1A PRL HABP2 PCDHB12 TMPRSS6 TUBB4A CAMKV GALR3 PRRG3 PCDHGA1 CNTN1 DLX6 SPRR1B KRT85 KIR2DL4 PDE6G GFRA4 KRT76 SOAT2 MID2 CER1 GFRA3 TAAR5 NFRKB CCNP P2RY4 HTR1E GRIP2 RHAG ASS1 SH3GL3 CYP2C18 PPP1R17 TSPO2 MS4A5 DLK2 ZNF215 AMOT KCNN1 MEPE G6PC2 LHX3 HOXA11 TULP2 PGLYRP4 CYP4B1 SNAP91 OR10H1 NHERF4 EPOR CACNA1F AFF2 STK32B TAGLN3 CHRNB3 MEFV LALBA THRB CACNG2 DSCAM ADAM20 ARNT2 ELK1 ADAM21 HSPB6 P2RX1 MYOC ESR1 PFKFB1 CHRM5 CYP2A7 ADAM29 TRHR GPRC5D CLDN10 NXPE4 ZNF747 BRME1 DRD5 GALNT14 DIPK2B APOBEC2 TBXT FSCN3 AMHR2 GAD2 ERN1 AQP8 NTNG1 PYGM MELTF MAT1A CA7 NLE1 MMP26 NTF3 NCR2 CAMK2B CHP2 SLC17A4 PCDHB11 POPDC3 ULK4 PTPRT ARHGEF15 RGN CHODL PDYN FZD9 KRT2 KCNJ1 PKLR WDTC1 ODF1 FLRT1 ABCC8 MADCAM1 PEAK1 OCA2 DRP2 LY6G6C LGR5 RRH XPNPEP2 OR10J1 CHAT OR1F1 ADAMTS12 NEU3 PPM1E IL36RN RAB6B RFX2 SPRR3 ATP6V0A1 CHRNA2 ATP1B2 GRM6 MTCL1 CHST4 CDSN CYP4A11 INHBC WNT10B PDE4C SLC6A12 PC SYT13 SLC30A3 GNG3 USP29 OR1D2 P2RX6 ZNF280A PRKG2 KCNE1 DCHS2 STMN4 RXRG TMPRSS11D GLYAT RHD NPHS2 BMP10 MPP2 WNT8B CAV3 CACNG3 TAS2R3 KIF5A ARSF FGF14 APCS DLX2 GABRB2 POU4F2 DCT MC2R PLA2G2E LGALS13 ISL1 KEL CD1B DMWD MYL1 SFTPC RAB3B SRGAP3 CASZ1 MUC3A CACNB4 CADM3 PSORS1C2 TTPA OR10H3 SLC17A7 BEST2 ZNF385D PHKG1 TAS2R13 IVL OR6A2 DBH NOCT IFNA21 SEMA4F KHK SYNGR4 OR12D3 RLBP1 PKNOX2 OR1A2 SPMAP2 SLC22A14 RNF122 GLI3 NRCAM MT4 HTR1A PAX8 CA14 SLC6A13 TPSG1 CRABP1 CETP CST8 SLC8A2 ZNRF4 APOM SLC17A3 CAMK1G ZMAT4 SYT2 RCVRN FGFBP1
Column: srep45255-s2.xls-TABLE_S3-GENE_ID
Caption: Supplementary Dataset

Genes (323): CASZ1 PGC PRDM14 CPB2 INHBC OR1F1 IL12RB1 C10orf95 RXRG SRGAP3 TFDP3 FSCN3 HTR4 MC4R GNG3 RHAG DIPK2B MC2R OR10J1 TACR3 KCNA2 BEST2 SLC6A12 GSTA3 MYBPC3 TULP2 MCC ODF1 TPSG1 MMP26 OR5V1 B3GNT4 MCHR1 IL36RN TSNAXIP1 P2RX2 MPP2 NEUROD4 UPB1 OR10H3 KRT2 PTPRT B4GALNT1 PRPH2 POPDC3 PROZ NLE1 MTCL1 ZMAT4 POU4F2 ZNF215 CYP3A4 TMEM267 LALBA HTR3B TTR P2RX1 TNK2 C6orf15 LGALS14 SLC22A14 OR10H1 CTNNA3 CHRNB3 CAV3 ATP6V0A1 DNAH3 CYP4A22 CYP2C9 OR2H1 ZIC3 PGLYRP4 CCDC9 C22orf31 ZNF385D PRDM11 DLEC1 APOM PEAK1 TACR2 SLC6A5 CFAP74 ADAMTS12 DDN CA7 XPNPEP2 KCNN1 MT4 NOCT NXPE4 SLC30A3 DMWD NKX3-1 HNF1B MEPE ASIC1 CTSE ALPP KRT34 NAA11 CCL16 BMP15 AFF2 P2RX6 GFRA3 KCNQ3 AVPR1B PMFBP1 CYP4F2 SEMA6A IL1RAPL2 HTR1E HSD17B3 SCN2A ARSF AMHR2 GSK3A CYP17A1 STX4 NTF3 SLC17A3 PKLR C1orf105 DLX6 GPR19 SLC17A4 KEL PAX8 ZNF280A CYP2C18 SFTPC ADAM20 DRD5 GDF5 NPAP1 ASS1 LYZL6 SAG OLFM1 ITGB3 KCNE1 OR1A1 EPOR INSL4 FOXRED2 BPIFA1 CDSN RRH FGF14 KRT38 CHRNA2 TMPRSS6 ERN1 FAM90A1 H4C15 IFNA21 MYO15A CCDC170 GAD2 CADM3 CLDN10 TM4SF4 TMPRSS11D HIF3A NEUROD2 HAND1 ELK3 TUB CHODL LY6G6C GALR3 CRNN ST8SIA2 SPMAP2 GABRR2 TAC3 MYF6 OR6A2 BTNL3 KYAT1 DRP2 MOGAT2 G6PC2 PYGM KCNV2 LGR5 SERPINA4 NIPAL2 CYP2A7 RNF122 OR2C1 DCHS2 MEFV PRAMEF12 MYL1 CRABP1 HTR1F WDTC1 UCP1 AQP8 REN DBH BRME1 KCTD20 NCAN PPP1R17 BTNL2 NXPH3 APBB1 MMP8 APOBEC2 FLRT1 PRL WT1 CA14 KIR2DL4 SEMA4F P2RY4 OCRL ASCL3 GRIP2 TAS2R3 ADAM11 ADAM29 PDE4C KCNS1 SPPL2B CYP4A11 EDA2R DMBT1 STK32B SH3GL3 CD1B TAGLN3 GABRB2 ITIH2 FZD9 KPLCE MAP3K9 RHD OR1D2 KRT76 GFRA4 H2AP ABCC8 CHRM2 KCNJ1 CCNP PPM1E NHERF4 ADCY2 NPHS2 AQP2 ZNF747 TAS2R1 BTNL8 CABP5 PRKG2 SLC24A2 PSG9 OCA2 CAMKV DRD2 RAB3IL1 TRHR ARNT2 CACNG3 HTR3A CACNB4 DLK2 MUC3B RNASE3 TEX13B GRM6 TRPM6 KRT9 HPCAL4 HTR1A MYOC GRIN2A KCNMB2 RAB3B DRC4 CACNG2 CYP2C19 HOXA11 NCR2 SLC6A13 GJB4 SLC5A7 GPRC5D SLC12A5 AMBN PRRG3 TMPRSS15 PCDHB11 SRY PSORS1C2 PCDHGA1 ARHGEF15 LPO CSN2 PNLIPRP1 SLC8A2 IVL CACNB1 SYNGR4 OR7C2 PCDHB12 GUCA2A CDH8 OR1A2 SNAP91 XDH LGALS13 FGFBP1 PAPPA2 ZNF253 CACNG1 CST5 HTR1B MADCAM1 GPR15
Column: srep45255-s2.xls-TABLE_S3-Unnamed_1
Caption: Supplementary Dataset

Genes (15): ZEB2 SNAI2 VIM SNAI1 TNC MMP2 ZEB1 TGFB1 MMP9 CTNNA2 TWIST1 CTNNA1 KRT18 CTNND1 CDH2
Column: srep45255-s2.xls-TABLE_S6-TRANSCRIPT
Caption: Supplementary Dataset

Paper: PMC5366898
